Paper: PMC11343021
Gene lists read by software from the paper's tables and supplementary files (Rummagene). Names were converted to human gene symbols, whatever the organism studied; row order is not kept.

Column: sciadv.ado2048_sm.pdf-6-CD45RO
Genes (7): CCR7 TIGIT IL7R LAG3 CTLA4 SELL HAVCR2
